Paper: PMC3733025
Source: Rummagene, which extracts columns of genes from supplementary tables. Genes are given as human symbols even where the study used another organism, and not in the table's order.

Column: fonc-03-00195.nxml--Gene
Caption: (Sprycel, Bristol-Myers Squibb, NY, USA) is a marketed multitargeted kinase inhibitor that blocks DDR2 (**1**)  Targetable genes and ongoing clinical trials in squamous cell carcinoma of the lungFGFR1DDR2PIK3CAPTENAKT1METSOX2EphA2LKB1
Genes (8): AKT1 DDR2 FGFR1 MET PIK3CA PTEN SOX2 STK11
